Gene lists read by software from the paper's tables and supplementary files (Rummagene). Names were converted to human gene symbols, whatever the organism studied; row order is not kept.

Genes (39): ZNF804B KMT2D PIK3R1 ARID1A NKX3-1 PTEN CTNNB1 SETD2 KRAS SPOP CTCF APC EGFR NSD1 PLSCR1 KEAP1 AGTR1 VHL CDH10 PBRM1 FBXW7 HRNR NFE2L2 NOTCH1 FAT1 SEMA5A BAP1 BRAF KIF26B CHD4 GATA3 FGFR2 CASP8 ARID5B TP53 PPP2R1A CDKN2A PIK3CA STK11
Column: v1.xml-Table_1-Unnamed_0

Paper: PMC5370554
